Paper: PMC8779442
Gene lists read by software from the paper's tables and supplementary files (Rummagene). Names were converted to human gene symbols, whatever the organism studied; row order is not kept.

Column: pharmaceutics-14-00077.nxml--Gene_rs_ID_Number
Genes (8): XPC, UGT1A1, DPYD, TYMS, ERCC1, GSTP1, TEAD1, MTHFR
